Paper: PMC12067936
Gene lists read by software from the paper's tables and supplementary files (Rummagene). Names were converted to human gene symbols, whatever the organism studied; row order is not kept.

Column: jitc-13-5.nxml-Table_1-Gene_name
Genes (5): TIGIT KLRG1 AHR CISH PDCD1
